Source: Rummagene, which extracts columns of genes from supplementary tables. Genes are given as human symbols even where the study used another organism, and not in the table's order.

Genes (60): PTTG1 SNX5 CENPF CANX LSM4 DTYMK CKS1B HP1BP3 UBE2S HMGB3 LSM5 PTMS TPX2 CCDC34 SMC4 DDX5 LBR RAD21 BUB3 MZT1 ANP32E CALM2 TOP2A PCLAF BIRC5 CCNB1 PRC1 UBB MAD2L1 CDC20 DCAF7 NUF2 LMNA KPNA2 MSRB2 LSM3 CENPW NUSAP1 TUBA1C CKS2 H2AZ2 TXNDC12 CKAP2 CCNB2 HNRNPH1 TUBB4B HMGB2 DDX39A TK1 ARL6IP1 H2AZ1 SKA2 RRM2 HMGN2 UBE2T HNRNPH3 EIF2S2 CDK1 TYMS CNIH4
Column: 12890_2022_Article_2110.nxml--Genes
Caption: The blue module consists of 60 genes, which are listed in Table **1**  List of genes in the blue moduleHP1BP3HMGN2H2AZ1TXNDC12HMGB2PTTG1LMNACENPFMAD2L1CDC20CNIH4LBRRRM2NUSAP1DTYMKLSM3ANP32ESMC4PRC1CCNB1BIRC5UBE2THNRNPH1CANXTPX2LSM5H2AZ2TOP2ARAD21CKAP2TUBB4BCCDC34MSRB2NUF2HNRNPH3BUB3PTMSCKS1BCCNB2MZT1CENPWCDK1HMGB3TUBA1CARL6IP1UBBCALM2SKA2DCAF7DDX5KPNA2TK1CKS2TYMSSNX5PCLAFEIF2S2DDX39ALSM4UBE2S

Paper: PMC9373369
